Paper: PMC11934188
Gene lists read by software from the paper's tables and supplementary files (Rummagene). Names were converted to human gene symbols, whatever the organism studied; row order is not kept.

Column: KONI_A_2481109_SM4736.pdf-8-Marker
Genes (17): B3GAT1, CCR5, CD14, CD19, CD226, CD4, CD69, CEACAM8, CXCR2, CXCR3, IDO1, KLRC1, KLRC2, KLRK1, NCAM1, PTGS2, PTPRC

Column: KONI_A_2481109_SM4736.pdf-17-ID_1
Genes (14): CCL13, CCL2, CCL20, CCL21, CCL22, CCL23, CCL24, CCL27, CCL3, CCL8, CXCL10, CXCL11, CXCL16, CXCL2
